Source: Rummagene, which extracts columns of genes from supplementary tables. Genes are given as human symbols even where the study used another organism, and not in the table's order.

Genes (30): GDF15, LIF, EFNB2, EGR1, KISS1, MDK, BHLHE40, KLF10, COL4A1, CAV1, ALDH1A1, EPB41L3, EGFR, DKK1, CASP4, HBEGF, CRABP2, CRIP2, GSN, COL4A2, FGF2, PIWIL1, CREG1, PLK2, CLU, CARD8, KLF4, CAV2, AMIGO2, RASGEF1A
Column: 1756-0500-5-239.nxml--Cell_Cycle_and_Growth
Caption: We have previously demonstrated that inhibition of RASSF**1**  List of selected novel RASSF1C target genes identified in NSCLC (NCI-H1299) cellsGeneBHLHB2CAV1CLUCREG1EGFREGR1FGF2GDF15HBEGFKLF4LIFMDKPLK2DAL-1Cell proliferationABCBALDH1A1CAV2COL4A1COL4A2CRABP2CRIP2EFNB2GSNKISS1PIWIL1RASGEF1ACell deathAMIGO2CARD8CASP4DKK1KLF10

Paper: PMC3512503
